Paper: PMC8744494
Source: Rummagene, which extracts columns of genes from supplementary tables. Genes are given as human symbols even where the study used another organism, and not in the table's order.

Column: supp_mcs.a005942_Supplemental_Table_1.csv--overlapping_genes
Caption: Supplemental Material
Genes (2317): A4GALT, ABCA5, ABCB10, ABCC8, ABCF1, ABCG2, ABHD6, ABLIM1, ABLIM2, ABLIM3, ABR, ABRACL, ABTB1, ABTB2, ABTB3, ACACB, ACAD9, ACADS, ACAP3, ACHE, ACOT7, ACRBP, ACSF3, ACSS2, ACTA1, ACTB, ACTR1A, ACTRT2, ACYP2, ADAM12, ADAM8, ADAMTS10, ADAMTS12, ADAMTS14, ADAMTS17, ADAMTS8, ADAMTSL3, ADCY1, ADCY3, ADCY9, ADGRB1, ADGRB2, ADGRD1, ADGRD2, ADIPOR2, ADM, ADRA1A, ADRA1D, ADRB2, ADRB3, AEBP1, AFAP1L2, AFF2, AGAP1, AGBL1, AGO2, AGO3, AGPAT2, AGRN, AGTRAP, AGXT, AHDC1, AHI1, AHNAK, AHR, AHRR, AIFM2, AIRE, AJAP1, AK4, AKAP1, AKR1B1, AKR1E2, AKR7A3, AKT1, ALDH7A1, ALOXE3, ALPK3, ALX4, AMER1, AMIGO1, AMOTL1, AMOTL2, AMZ1, ANAPC1, ANAPC2, ANAPC5, ANGPTL4, ANK1, ANK2, ANKMY1, ANKRD13A, ANKRD2, ANKRD33B, ANKRD44, ANKRD60, ANKRD9, ANO8, ANPEP, ANTXR2, ANXA11, AOC1, AP2A2, AP3B1, AP5S1, AP5Z1, APBB2, APC, APEH, APEX2, APH1B, APOB, APOLD1, APRT, APTX, ARAF, ARHGAP10, ARHGAP18, ARHGAP22, ARHGAP23, ARHGAP27, ARHGAP29, ARHGAP36, ARHGAP45, ARHGAP5, ARHGAP6, ARHGEF10, ARHGEF10L, ARHGEF26, ARHGEF28, ARHGEF6, ARHGEF9, ARID3A, ARL10, ARL2BP, ARL4C, ARMCX1, ARMH3, ARPC1A, ARPC2, ARRDC2, ARSA, ARSB, ARSG, ARX, ASAH1, ASAP1, ASAP3, ASCL2, ASCL5, ASGR1, ASNS, ASPG, ASPM, ASPNAT, ASS1, ATAD3A, ATCAY, ATF6, ATG101, ATG4C, ATG4D, ATG5, ATG7, ATOH8, ATP10A, ATP2A1, ATP2B4, ATP5F1E, ATP6V0A1, ATP6V1H, ATP8A2, ATP8B1, ATP9B, ATXN2, AVPR1A, B3GNT4, B4GALNT1, B4GALT6, BAIAP2, BANF1, BANK1, BANP, BARX1, BARX2, BAZ1B, BBS12, BCAR1, BCAS3, BCAT1, BCL11B, BCL6, BCL9L, BCLAF1, BCOR, BEAN1, BEST1, BEST2, BFSP1, BICC1, BICDL2, BIN1, BLCAP, BLMH, BLVRA, BMAL1, BNIP3L, BOD1, BOLL, BORCS6, BRD2, BRF2, BRI3BP, BRMS1L, BRSK1, BRSK2, BTBD17, BTBD19, C12orf76, C14orf39, C1QBP, C1QL1, C1QTNF1, C1QTNF2, C1QTNF8, C1orf115, C1orf141, C1orf198, C1orf210, C1orf216, C1orf87, C1orf94, C20orf96, C2CD4A, C2CD4B, C2CD4D, C3orf18, C3orf52, CA3, CA5B, CA8, CABP7, CABYR, CACNA1A, CACNA1D, CACNA1H, CADM2, CADM3, CADPS, CALCB, CALU, CAMK2B, CAMK2N1, CAMKK1, CAND2, CAP1, CAPN1, CAPN14, CAPN2, CAPZB, CARD10, CARD11, CARD9, CARMIL2, CARS1, CASK, CASKIN1, CASP6, CASR, CAST, CASZ1, CAT, CATSPERE, CAV1, CAVIN3, CBFA2T3, CBLN1, CBS, CBX8, CCDC106, CCDC112, CCDC157, CCDC17, CCDC175, CCDC28B, CCDC3, CCDC32, CCDC39, CCDC51, CCDC63, CCDC68, CCDC8, CCDC85C, CCK, CCKBR, CCM2, CCND1, CCNJL, CCNT1, CCSAP, CCT7, CD151, CD19, CD300LG, CD40, CD44, CD58, CD74, CD83, CD8A, CD9, CDC27, CDC42BPB, CDC42EP3, CDC42EP5, CDC7, CDCA3, CDH22, CDH24, CDH3, CDHR5, CDK16, CDK18, CDK20, CDK6, CDK8, CDKL2, CDKN1B, CDKN1C, CDKN2AIP, CDS1, CDT1, CDX1, CDX2, CDX4, CEBPD, CELF2, CELF4, CELSR1, CEMIP2, CENPB, CENPM, CENPU, CEP55, CEP68, CERKL, CERS3, CERT1, CFAP44, CFAP46, CFAP70, CFAP77, CFAP91, CH25H, CHCHD6, CHD4, CHD6, CHD7, CHEK1, CHLSN, CHMP2B, CHN1, CHP1, CHPF, CHRDL1, CHST14, CHST2, CHSY1, CIAO3, CIC, CILP2, CIMIP1, CIMIP2C, CITED1, CLASP1, CLASP2, CLCN4, CLDN10, CLDN14, CLDN19, CLEC14A, CLIC3, CLIC6, CLIP4, CLK1, CLK3, CLMB, CLSPN, CLU, CLYBL, CMBL, CMTM6, CMTM7, CNIH3, CNOT9, CNRIP1, CNTN3, CNTRL, COBL, COCH, COL12A1, COL13A1, COL18A1, COL19A1, COL20A1, COL21A1, COL23A1, COL24A1, COL26A1, COL4A1, COL4A3, COL4A6, COL5A3, COL9A2, COL9A3, COLGALT1, COMMD10, COMP, COPS4, COQ10B, COXFA4L2, CPE, CPLX1, CPM, CPT1A, CPT1C, CPXM2, CRABP1, CRACDL, CRADD, CRIP2, CRTAC1, CRTC1, CRYL1, CSDE1, CSF1, CSMD2, CSMD3, CSNK1G2, CSNK1G3, CSPG5, CT83, CTAG2, CTNND2, CTPS1, CTR9, CTSZ, CTTNBP2NL, CUL2, CWF19L1, CXADR, CXCL2, CXCR4, CXXC1, CYB5R2, CYFIP1, CYFIP2, CYP26A1, CYP26B1, CYP26C1, CYP7B1, CYREN, CYRIB, DAAM1, DAB2IP, DAPK1, DAPK3, DARS2, DAW1, DAXX, DBX1, DCAF12L2, DCHS2, DCTD, DDAH2, DDB2, DDN, DDR1, DDX41, DDX46, DDX6, DEGS1, DENND1B, DENND2C, DENND3, DERA, DERL3, DES, DGKG, DGKH, DGKQ, DHCR24, DHCR7, DHH, DHRS13, DIDO1, DIP2C, DIPK1A, DIPK1B, DIPK2A, DIXDC1, DLC1, DLGAP1, DLL3, DLX1, DLX2, DLX4, DLX5, DMC1, DMKN, DMRT1, DMRTA2, DNAAF2, DNAAF5, DNAH12, DNAH6, DNAJC22, DNASE2B, DNM1, DNM2, DNMT3A, DNPH1, DOK4, DPH2, DPM3, DPP4, DPP6, DPT, DPY19L4, DPYSL4, DPYSL5, DRAM1, DRC11, DSCAML1, DSN1, DST, DTNB, DUS1L, DUS3L, DUSP23, DUSP6, DUSP9, DYNC1I1, DYNC2I1, DYNLT1, DYRK2, DYSF, DZIP1L, E2F3, EBF1, EBF2, EBF3, EBF4, EBP, ECEL1, ECHDC3, ECRG4, ECT2, EDC3, EDN2, EFCAB14, EFCC1, EFHD1, EFNA5, EFNB1, EFNB2, EGLN3, EGR1, EGR2, EHMT2, EIF1AX, EIF2AK4, EIF2B5, EIF3A, EIF3B, EIF4A3, EIF4B, ELAC2, ELAPOR2, ELF2, ELMO3, ELMOD2, ELN, EMB, EMILIN1, EML1, EML3, EMP3, EMX1, EN1, EN2, ENDOD1, EOGT, EOMES, EP400, EPAS1, EPB41L3, EPB41L5, EPCAM, EPG5, EPHA6, EPHB2, EPHX3, EPN3, EPSTI1, ERBB3, ERBB4, ERC2, ERCC1, ERFE, ERICH1, ERICH5, ESPN, ESRRA, ESRRG, ESX1, ESYT2, ESYT3, ETF1, ETFBKMT, ETS2, EVA1C, EVI5L, EXOC3L4, EXOC6, EYA4, EZH2, F2RL1, F3, FAAH, FAAP20, FADS3, FAF2, FAHD2B, FAM110A, FAM110C, FAM110D, FAM111A, FAM117A, FAM120B, FAM124A, FAM13B, FAM156A, FAM167A, FAM167B, FAM169A, FAM180A, FAM20C, FAM219B, FAM222B, FAM43B, FAM78A, FAM86B2, FANCC, FANCG, FAP, FARP1, FASN, FBLN2, FBLN7, FBRSL1, FBXL13, FBXL16, FBXO32, FBXO5, FBXW5, FCGRT, FDPS, FEM1C, FEV, FEZF2, FGD4, FGF13, FGF14, FGF18, FGF19, FGF20, FGF5, FGFR3, FGFRL1, FHIP2A, FHL1, FHL2, FHOD3, FIBP, FIGNL1, FIP1L1, FKBP2, FLNA, FLNB, FLOT1, FLRT2, FLT4, FMNL1, FMNL2, FNDC1, FNDC3A, FOS, FOXB2, FOXD2, FOXE3, FOXF2, FOXH1, FOXK1, FOXL2NB, FOXO4, FOXO6, FRA10AC1, FRMD1, FRMD8, FRZB, FSCN1, FSTL4, FTO, FUNDC1, FXR1, FZD6, FZD9, FZR1, GAA, GAB4, GABBR1, GABBR2, GAD1, GAD2, GALM, GALNT14, GALNT17, GALNT9, GALR1, GALR3, GAREM1, GAREM2, GARIN5B, GATA3, GATA4, GATA5, GATAD2B, GCFC2, GCK, GCLC, GCN1, GCNT1, GCSH, GDAP1, GDF15, GDF6, GDF7, GDI2, GDNF, GDPD4, GEMIN2, GET1, GFI1, GFPT1, GFPT2, GGA2, GGACT, GGH, GHSR, GIGYF1, GIPC1, GIPC2, GLB1L2, GLI2, GLI3, GLIPR2, GLIS1, GLTPD2, GLUL, GM2A, GMCL1, GMPR, GNAI1, GNAI2, GNAL, GNAS, GNB1L, GNB2, GNG5, GNMT, GNPDA1, GOLGA5, GOLM1, GPATCH8, GPC2, GPC3, GPR143, GPR153, GPR157, GPR3, GPR37, GPR62, GPRASP3, GPRIN1, GPSM1, GPT2, GPX4, GRAMD1B, GRAMD2A, GRB10, GRB14, GREM1, GREM2, GRIA4, GRID1, GRID2, GRIK2, GRIK4, GRIN1, GRIN2A, GRIN2D, GRIN3A, GRK3, GRK5, GRM1, GRM4, GRM7, GRM8, GRSF1, GSC, GSDME, GSE1, GSG1L, GSR, GSTP1, GTF2A1, GTF2B, GTF2F2, GUCY1A1, GUCY1B1, GUK1, GULP1, GUSB, GXYLT2, GYPC, H1-4, H2AC11, H3C1, H3C8, H4C11, H4C12, H4C13, H4C4, HAAO, HAND1, HCN2, HDGFL2, HDLBP, HEBP2, HECTD2, HECTD4, HECW1, HERC3, HERC5, HES1, HES2, HEYL, HGFAC, HHEX, HHIPL1, HIC1, HIF3A, HIP1R, HIVEP3, HK1, HLA-C, HLA-DOA, HLA-E, HMGB2, HMGB3, HMGCLL1, HMGN1, HMGN5, HMX2, HMX3, HNF4A, HNRNPH1, HNRNPL, HNRNPLL, HNRNPR, HOMEZ, HOOK1, HOOK3, HOXA2, HOXB13, HOXB7, HOXC13, HOXD11, HOXD12, HOXD13, HOXD3, HPD, HPDL, HPRT1, HPS1, HPSE2, HR, HRH1, HS2ST1, HS3ST1, HS3ST3B1, HS6ST1, HSBP1L1, HSD17B12, HSDL2, HSP90AB1, HSPA12A, HSPA12B, HSPB1, HSPBP1, HSPH1, HTATSF1, HTR2C, HTR6, HUWE1, HYAL1, HYCC1, ICA1, ICAM5, ID3, IDH3A, IFNLR1, IFRD1, IGDCC3, IGDCC4, IGF2BP3, IGFBP3, IGFBP6, IKBKE, IKZF3, IKZF4, IL12RB2, IL15, IL17D, IL18R1, IL1RN, IL36R, IMMP2L, INHBB, INPP4B, INPP5A, INPP5B, INPP5E, INPPL1, INSL3, INSM1, INSM2, INTS1, INTS11, INTS8, IP6K2, IQCJ-SCHIP1, IQSEC3, IRAK1BP1, IRAK2, IRAK3, IRF1, IRF6, IRX5, ISCU, ISL1, ISL2, ISLR2, ITGA2B, ITGA4, ITGAV, ITGB4, ITGBL1, ITK, ITPK1, ITPKA, ITPR2, ITPR3, IWS1, JADE2, JAG2, JARID2, JPH3, KAT2B, KATNA1, KAZALD1, KBTBD11, KCNA1, KCNA2, KCNA4, KCNAB2, KCNAB3, KCNB1, KCNC3, KCNC4, KCNH2, KCNH3, KCNH4, KCNIP1, KCNIP2, KCNIP3, KCNIP4, KCNJ11, KCNK1, KCNK13, KCNK2, KCNK3, KCNN2, KCNQ1, KCNS1, KCNS3, KCP, KCTD1, KCTD12, KCTD15, KCTD5, KDF1, KDM2B, KDM3B, KDM6A, KGD4, KIAA0319, KIAA0930, KIAA1191, KIAA1614, KIF14, KIF26A, KIF26B, KIFAP3, KIFC1, KIRREL1, KIRREL3, KISS1R, KL, KLB, KLF11, KLF4, KLHDC9, KLHL12, KLHL21, KLHL24, KLHL26, KLHL29, KLHL30, KLHL31, KLHL35, KLHL8, KLK13, KMT5B, KNDC1, KRABD4, KRT7, KSR2, L1TD1, L3MBTL4, LACTB, LAD1, LAGE3, LAMA1, LARP1, LAT2, LATS2, LAYN, LBX1, LCN12, LDB1, LDHC, LDLRAD4, LDLRAP1, LDOC1, LEFTY2, LEKR1, LETM2, LGMN, LHPP, LHX1, LHX2, LHX4, LHX8, LIMCH1, LIMD2, LIMK2, LIMS2, LIN7B, LINGO1, LINGO3, LLGL2, LMAN2, LMF1, LMX1A, LMX1B, LPCAT1, LPCAT2, LPIN3, LRAT, LRATD1, LRCH3, LRFN5, LRMDA, LRP1, LRRC14B, LRRC27, LRRC36, LRRC7, LRRC71, LRRFIP1, LRRIQ1, LRRN2, LSM12, LTBP1, LTBP3, LTBP4, LTK, LVRN, LY6G5C, LZTR1, LZTS3, MAB21L4, MACF1, MAD1L1, MADD, MAEA, MAFB, MAFF, MAGI2, MAL2, MAMSTR, MAN1C1, MANBAL, MAOA, MAP10, MAP1LC3C, MAP2, MAP2K3, MAP3K11, MAP3K12, MAP3K6, MAP4, MAP6, MAPK11, MAPK8, MAPK8IP1, MAPT, MAS1L, MAST4, MATCAP1, MATCAP2, MBP, MBTPS2, MCCC1, MCF2L, MCF2L2, MCIDAS, MCM6, MCRIP2, MDGA1, ME1, ME3, MECOM, MECP2, MED12L, MED15, MED27, MEGF10, MEGF11, MEGF6, MEIOC, MEIS1, MEIS2, MESP1, MEST, METAP1D, METTL24, METTL26, METTL27, MEX3A, MEX3B, MFSD6, MGAT1, MGMT, MICAL1, MICALL1, MICALL2, MID1, MIER3, MIF4GD, MIIP, MINAR1, MINK1, MISP, MKI67, MKNK2, MLNR, MLX, MLXIPL, MMAA, MMP15, MMP17, MMP2, MMS19, MNMIP1, MOB2, MOCS1, MOGS, MOV10, MOV10L1, MPP2, MPPED1, MRAS, MROH6, MRPL11, MRPL18, MRPL22, MRPL23, MRPL54, MSH6, MSI1, MSL3, MSLN, MSX1, MT1A, MT1H, MTA1, MTCH2, MTDH, MTF2, MTIF3, MTMR7, MTMR9, MTOR, MUL1, MX1, MXI1, MXRA8, MYB, MYBBP1A, MYBPC2, MYC, MYH14, MYO1C, MYO7A, MYOD1, MYRIP, NAA38, NAA40, NAALAD2, NAALADL1, NADK, NAF1, NAP1L4, NAPRT, NAXD, NBAS, NBEA, NBEAL2, NCAN, NCK2, NCKAP1, NCLN, NCOA1, NCOA3, NCOR2, NDST1, NDUFAF4, NDUFAF6, NDUFS7, NDUFS8, NECAP2, NEK1, NELFB, NEMP1, NES, NET1, NEURL1, NEURL1B, NEUROD2, NEUROG1, NF2, NFATC2, NFATC4, NFE2L3, NFIA, NFIB, NFIC, NFKBIZ, NFU1, NGEF, NHERF1, NHLRC3, NHS, NHSL1, NID1, NISCH, NKX2-3, NKX2-8, NKX3-2, NKX6-1, NKX6-2, NME3, NMUR1, NOAZFP, NOC2L, NODAL, NOP2, NOS1, NOTCH4, NOTUM, NOVA2, NPDC1, NPHP4, NPM1, NPM3, NPPB, NPPC, NPR3, NPTX1, NPY, NQO1, NR3C2, NR4A1, NR4A2, NR4A3, NR5A2, NRBF2, NRK, NRN1, NRP2, NRXN2, NRXN3, NSD1, NSD2, NT5C3A, NT5DC1, NT5E, NTF3, NTM, NTN1, NTN4, NTNG2, NTRK2, NUBP1, NUCLEOLIN, NUDC, NUDT1, NUDT10, NUDT12, NUDT16L1, NUDT18, NUP210, NUP43, NWD1, NXF1, NXN, NXPE2, NXPH1, NXPH4, NXT2, NYNRIN, OBSCN, OCA2, OCIAD1, OGA, OLFM3, OLIG1, ONECUT1, ONECUT2, ONECUT3, OPHN1, OR2I1, OSBPL1A, OSBPL5, OSCP1, OSMR, OSR2, OST4, OSTM1, OTUB2, OTX1, OXT, P4HB, P4HTM, PACSIN1, PADI2, PAIP2, PALM, PAPPA, PAQR8, PARD3, PARD6A, PAX1, PAX2, PAX5, PAX6, PAX7, PAX9, PAXX, PBX1, PC, PCBP3, PCCA, PCDH11X, PCDH11Y, PCDH15, PCDH19, PCDH8, PCF11, PCOLCE, PCSK6, PCSK9, PDE10A, PDE12, PDE1C, PDE4B, PDE4C, PDE4D, PDE7B, PDGFA, PDK3, PDPN, PDSS2, PDZD7, PEAR1, PEMT, PEPD, PERM1, PEX5, PEX5L, PFDN1, PFDN4, PFKFB3, PFKP, PFN2, PFN3, PGRMC1, PHF10, PHF11, PHF19, PHF3, PHIP, PHKA1, PHLDB1, PHLDB3, PHOSPHO1, PIANP, PID1, PIEZO1, PIEZO2, PIGG, PIGQ, PIGV, PIP5K1C, PIPOX, PISD, PITPNC1, PITPNM3, PITX1, PITX2, PITX3, PKLR, PKMYT1, PKP3, PLA2R1, PLAAT1, PLAAT3, PLAC1, PLAGL1, PLCB2, PLCD1, PLCG2, PLD3, PLD5, PLEC, PLEKHA2, PLEKHA6, PLEKHM1, PLIN3, PLK5, PLPBP, PLPP2, PLPPR1, PLS1, PLVAP, PLXDC2, PLXNA3, PLXNA4, PLXNB2, PLXND1, PMVK, PNCK, PNLIPRP1, PNMA5, PNPLA2, PNPLA6, PNPLA7, PNRC2, POC1A, PODN, POLE2, POLQ, POLR1C, POMC, POMK, POMP, POMT1, POP4, POPDC3, POU2AF1, POU2F1, PPARD, PPARG, PPDPFL, PPEF1, PPFIA1, PPFIA4, PPIH, PPL, PPM1D, PPOX, PPP1CC, PPP1R18, PPP1R36, PPP1R9A, PPP2R1A, PPP2R2A, PPP2R2B, PPP2R2C, PPP2R5B, PPP4R3A, PPP6R1, PRDM1, PRDM12, PRDM13, PRDM15, PRDM16, PRDM4, PRDM6, PRDM8, PRDX3, PREB, PRICKLE1, PRICKLE3, PRIMA1, PRKAA1, PRKACB, PRKAG2, PRKAR1B, PRKCD, PRKCG, PRKCH, PRKCZ, PRKDC, PRKN, PRMT3, PROB1, PROCA1, PROK2, PROM1, PROM2, PROS1, PRPF8, PRPSAP1, PRR15, PRR5, PRR7, PRRC2A, PRRT1, PRRT4, PRRX1, PRRX2, PRXL2A, PRXL2B, PSAT1, PSD, PSD3, PSMA4, PSMB3, PSMC3, PSMC4, PSME1, PSMF1, PSMG1, PTBP1, PTCH1, PTCH2, PTGDR, PTGER1, PTGER4, PTGR3, PTGS1, PTH1R, PTK2B, PTMA, PTPDC1, PTPN12, PTPN18, PTPN23, PTPRCAP, PTPRE, PTPRF, PTPRK, PTPRM, PTPRN2, PTPRS, PTPRU, PTRH1, PTTG1IP, PUS10, PWP2, PXDN, PXDNL, PXN, PYCR3, PYGB, QDPR, QPCT, QRICH1, QTGAL, RAB11FIP1, RAB28, RAB32, RAB38, RAB3D, RAB3GAP2, RAB6B, RAB8A, RABAC1, RABGAP1L, RAD23B, RADX, RAF1, RAI1, RAMP1, RAPGEFL1, RARA, RARG, RASA2, RASA3, RASAL3, RASD1, RASD2, RASGRP1, RASGRP2, RASGRP3, RASL11B, RASL12, RASSF1, RASSF5, RAX, RBBP7, RBFOX3, RBM11, RBM15B, RBM27, RBM39, RBM47, RBMX2, RBP7, RBPJ, RBPMS, RCC2, RCN1, RCOR1, RD3, REC8, REEP1, RELN, RET, REXO1, RFC1, RFESD, RFT1, RFX1, RFX2, RGCC, RGMA, RGN, RGS12, RGS16, RGS22, RGS7BP, RGS9BP, RHBDF2, RHOD, RHOJ, RHPN1, RIMBP2, RIMKLA, RIMKLB, RIN3, RINT1, RIOX2, RIPK4, RIPOR2, RIPPLY2, RIPPLY3, RIT1, RLF, RMND5B, RNF152, RNF175, RNF220, RNF39, RNF4, RNF6, RNF8, RNH1, ROBO4, ROGDI, RORB, RPA2, RPH3AL, RPIA, RPL13A, RPL36, RPL39L, RPL7, RPP25, RPS6KA2, RPS6KB2, RPS9, RPTOR, RRAGB, RRBP1, RRM2, RRP8, RRP9, RSPO1, RSU1, RTKN, RTL6, RTL8A, RTN4RL1, RUFY2, RUNX2, RUNX3, RUVBL1, SALL1, SALL4, SAMD11, SAMD13, SAMD14, SAMD4A, SAR1B, SARM1, SATB2, SBNO2, SCAF8, SCAMP5, SCARB1, SCGB3A1, SCML1, SCN3B, SCN9A, SCP2, SCUBE1, SCYL1, SCYL2, SDC1, SDC2, SDHB, SDK1, SDK2, SDR39U1, SDR42E1, SEC14L1, SEC23B, SEC23IP, SEMA3C, SEMA4B, SEMA4C, SEMA5B, SERBP1, SERPINB1, SERPINB9, SERTAD2, SERTM1, SETD6, SF3B1, SF3B2, SFMBT2, SFRP2, SFT2D2, SGCB, SGCE, SGIP1, SGMS2, SGO2, SGPP2, SH2B2, SH2D3A, SH3BP2, SH3D19, SH3GL1, SH3PXD2A, SH3PXD2B, SH3RF2, SHANK1, SHFL, SHH, SHISA3, SHISAL2A, SHOC2, SHQ1, SHROOM1, SHROOM3, SHROOM4, SIAH1, SIGIRR, SIGMAR1, SIM1, SIM2, SIMC1, SIPA1, SIX1, SIX2, SIX3, SKAP1, SKI, SKIL, SKOR2, SLC10A7, SLC11A1, SLC12A5, SLC12A6, SLC12A7, SLC16A10, SLC16A11, SLC16A3, SLC16A8, SLC16A9, SLC17A5, SLC17A7, SLC22A23, SLC23A2, SLC25A19, SLC25A33, SLC25A37, SLC25A39, SLC25A42, SLC25A45, SLC27A6, SLC29A1, SLC29A2, SLC2A11, SLC34A2, SLC35B3, SLC35D1, SLC35D2, SLC35D3, SLC38A1, SLC38A10, SLC38A4, SLC38A7, SLC39A1, SLC40A1, SLC46A3, SLC48A1, SLC49A3, SLC4A11, SLC4A2, SLC50A1, SLC51B, SLC5A7, SLC5A8, SLC66A3, SLC6A15, SLC6A18, SLC6A19, SLC6A9, SLC71A1, SLC8B1, SLC9A1, SLCO4C1, SLFN11, SLFN12, SLIT3, SLITRK2, SLITRK3, SLITRK5, SMAD1, SMAD6, SMARCB1, SMIM12, SMIM13, SMIM29, SMOX, SMTNL2, SNAP91, SNAPC3, SNCB, SNRPN, SNX19, SNX3, SNX31, SNX4, SOAT1, SOBP, SOD3, SORBS1, SORCS3, SORL1, SOS2, SOWAHA, SOWAHB, SOWAHC, SOX1, SOX21, SOX3, SP5, SP8, SP9, SPACA6, SPAG6, SPAST, SPATA2, SPATA24, SPATS2L, SPDEF, SPECC1, SPEG, SPICE1, SPIDR, SPINT2, SPOCK1, SPOCK2, SPON2, SPR, SPRED2, SPSB1, SPTBN2, SPTSSB, SPTY2D1, SPX, SQLE, SRA1, SRBD1, SRCIN1, SRD5A2, SRGAP1, SRGAP3, SRP72, SRPX2, SRRM3, SRRM4, SRSF12, SRSF5, SSBP2, SSBP4, ST6GAL1, ST6GAL2, ST6GALNAC4, ST6GALNAC5, ST8SIA2, ST8SIA4, ST8SIA6, STAMBPL1, STARD8, STAT3, STAT5B, STC2, STIP1, STK10, STK17B, STK3, STK32B, STK32C, STMN3, STOM, STOX2, STUM, STX4, SUCLG1, SUN1, SUPT3H, SUSD2, SUV39H1, SWT1, SYN1, SYN2, SYN3, SYNCRIP, SYNE1, SYNE2, SYNGAP1, SYT9, SYTL4, SYVN1, TAC1, TACC2, TACSTD2, TAF2, TAF9B, TAL1, TAMALIN, TANGO2, TAPBP, TARS1, TARS3, TBC1D1, TBC1D12, TBC1D14, TBC1D22A, TBC1D30, TBC1D8B, TBC1D9B, TBCA, TBCC, TBCD, TBR1, TBX1, TBX15, TBX4, TBX5, TBXAS1, TBXT, TCEA3, TCERG1L, TCF20, TCF7L2, TCP11, TCTN3, TDRD3, TEDC2, TEF, TEKT3, TENM4, TENT4A, TESK2, TESMIN, TET2, TEX14, TFAM, TFAP2A, TFAP2B, TFAP2C, TFAP2D, TFAP4, TGFB1, TGFBR2, TGFBR3, TGIF2LX, TGOLN2, THADA, THAP3, THAP4, THEM4, THOC2, THRAP3, THSD1, THSD4, TIAM2, TIMM44, TIMM8A, TIPIN, TLE4, TLL1, TLL2, TLR5, TLX3, TMED3, TMED9, TMEM109, TMEM120A, TMEM121, TMEM130, TMEM131L, TMEM132B, TMEM132E, TMEM134, TMEM144, TMEM151A, TMEM17, TMEM171, TMEM185B, TMEM191C, TMEM218, TMEM230, TMEM243, TMEM260, TMEM268, TMEM278, TMEM37, TMEM41A, TMEM47, TMEM59L, TMOD1, TMSB15A, TMUB1, TNFRSF12A, TNFRSF4, TNIK, TNIP2, TNS1, TNS3, TNXB, TOP6BL, TOR1B, TOR4A, TP73, TPBG, TPD52, TPD52L1, TPM1, TPP2, TPRA1, TPX2, TRA2B, TRABD, TRABD2A, TRAF5, TRAPPC9, TRH, TRIB1, TRIB2, TRIM26, TRIM27, TRIM28, TRIM36, TRIM45, TRIM7, TRIM71, TRIP12, TRIP6, TRMT1, TRMT61B, TRNP1, TRPC1, TRPC3, TRPC6, TRPM5, TRPS1, TRPV4, TSEN34, TSLIG3A, TSLIG3B, TSLP, TSPAN12, TSPAN17, TSPAN3, TSPAN5, TSPO, TSSC4, TTBK1, TTC27, TTC7B, TTK, TTLL10, TTYH3, TUBB6, TUT7, TVP23B, TXNRD1, U2AF1, UBE2D1, UBE2H, UBE2I, UBE2K, UBE2V2, UBE3D, UBLCP1, UBR4, UBXN1, UGGT2, UGT8, ULBP1, UNC13A, UNC5A, UNC5CL, UNC5D, UNKL, UPK2, UPK3A, UPP1, UQCC4, URM1, USP19, USP2, USP21, USP35, USP42, UST, UTP25, UTP3, UVSSA, UXS1, VAC14, VAMP4, VAMP8, VAPB, VARS1, VAX1, VGLL2, VGLL4, VILL, VIPR2, VMO1, VMP1, VOPP1, VPS13B, VPS26A, VPS28, VPS53, VPS72, VSX1, VWA5B1, VWC2, VWCE, VWF, WASHC5, WDR17, WDR19, WDR25, WDR38, WDR5, WDR70, WDR72, WDR86, WDR90, WFS1, WHRN, WNK2, WNK4, WNT10A, WNT10B, WNT11, WNT2B, WNT3, WNT5B, WNT6, WNT9A, WT1, XKR7, XPNPEP1, XPO1, XPR1, YBX3, YIPF4, YIPF6, YPEL3, YTHDC1, YWHAB, YWHAG, YWHAZ, ZAR1, ZBED3, ZBTB45, ZBTB46, ZC3H12D, ZC3H3, ZCCHC24, ZCCHC8, ZEB2, ZER1, ZFAND4, ZFAT, ZFHX3, ZFHX4, ZFP2, ZFP36L1, ZFP57, ZFP64, ZFPM1, ZFTA, ZFYVE1, ZHX1, ZIC1, ZIC3, ZIC4, ZIC5, ZIK1, ZKSCAN5, ZMYM2, ZMYM5, ZMYND15, ZNF140, ZNF18, ZNF211, ZNF214, ZNF239, ZNF251, ZNF263, ZNF266, ZNF273, ZNF329, ZNF33A, ZNF341, ZNF354A, ZNF354C, ZNF37A, ZNF414, ZNF423, ZNF428, ZNF444, ZNF451, ZNF469, ZNF536, ZNF586, ZNF622, ZNF630, ZNF638, ZNF639, ZNF644, ZNF669, ZNF696, ZNF697, ZNF704, ZNF706, ZNF771, ZNF790, ZNF804A, ZNF805, ZNF81, ZNF846, ZPBP, ZRANB2, ZRSR2, ZSCAN12, ZSCAN18, ZSWIM2, ZWINT, ZZEF1
